Source: Rummagene, which extracts columns of genes from supplementary tables. Genes are given as human symbols even where the study used another organism, and not in the table's order.

Genes (9): APEX1, CD274, CD4, CD8A, IRF3, OGG1, PDCD1LG2, POLB, STING1
Column: ott-12-7725.nxml--Protein
Caption: P=0.004 were independent prognostic factors. The results of Cox regression analysis are shown in **Table 4**  Predictive factors for OS in UTUC patientsHRAge,<65,≥65LVISTAGEGRADENTH1XRCC1APE1OGG1POLBSTINGIRF3CD4CD8CD20

Genes (10): APEX1, CD4, CD8A, HR, IRF3, NTHL1, OGG1, POLB, STING1, XRCC1
Column: ott-12-7725.nxml--Variables

Paper: PMC6768150
